Paper: PMC12747522
Source: Rummagene, which extracts columns of genes from supplementary tables. Genes are given as human symbols even where the study used another organism, and not in the table's order.

Column: elife-96783-fig2-data1.xlsx-Table-Unnamed_1
Genes (153): CEBPE, TMPRSS2, ADH7, GDPD3, EPHX1, TIMP2, CYP7A1, SLC17A2, GAS2L3, S100A8, BCL7C, LARP1B, ROBO1, GDF2, S100A11, ESM1, SDS, MFSD2A, RRAGD, SDCBP2, TUBA8, FKBP11, CXCL1, CLEC7A, PLA2G12A, TGM2, BICC1, OSR1, MMP12, PCK1, ABCB11, GSTM3, NDRG2, GDF15, SAE1, CHI3L1, GPRC5B, CCL27, CCDC80, TSPAN8, APOC2, LMTK1, MMP2, TIMP1, COL6A3, PRELID2, CYP8B1, HR, CTSE, TPMT, NR1H4, GPNMB, CYGB, AK2, FOXQ1, PYGB, HMGN2, LGALS1, GIPC2, UAP1L1, GLDN, LOXL1, SPP1, LPL, TMEM176A, RHBG, GSTA2, LUM, RBP1, SYNPO, PRKAG2, SIRPA, IGFBP2, NUPR1, KLF6, ETNPPL, DPT, CAP1, GLS2, ORM2, NTRK2, ANXA2, ELOVL2, PLEKHB1, CBR3, TMEM97, CADPS2, AADAC, KCTD17, ABCC4, MGST2, LRIT1, RCAN2, SORT1, SUPT16H, GSTM2, UBD, EVC, RARRES2, HAL, DKK3, COL3A1, LCN2, NUDT6, MID1, NOCT, COL1A2, CCN2, APRT, CD74, ASNS, APCS, SAA1, MMD2, ARL5A, CD63, AMDHD1, EDNRB, SUCNR1, CCDC3, PRSS8, DCT, H4C8, SRXN1, TTC39A, SRSF5, MTMR11, WDFY1, SAA2, PSMB5, NPR2, NUDT18, SULT1E1, ETNK2, MLKL, TSLIG1, HEXA, MPEG1, CTNNBL1, ATP10D, TMEM43, GPX3, SLC25A30, GSTA1, EMP1, NAT8, LY6D, CSTB, GPRASP3, RBBP4, SLC25A25, CRYBG2, COLEC10

Column: elife-96783-fig2-data1.xlsx-Table-Unnamed_2
Genes (201): MTMR11, TMEM51, LMTK1, SCARA3, CLEC7A, TRIB3, GPRASP3, HEXA, CYP7B1, ELF3, GLS2, TMSB4X, HEXB, RARRES2, MGST2, H4C8, LPL, MPEG1, PROS1, FGL2, NDRG1, PCK1, SUCNR1, TGM2, PDGFRA, SDS, NDRG2, EVC, ORM2, CCDC3, LY6S, NPR2, ADH4, ATP10D, XKR8, MID1, KLF6, LGALS3, CFD, MCM10, PSMB5, CCDC120, PRKAG2, SCP2, AACS, RGS10, SERPINA12, PRSS8, TIMP1, S100A11, NAT8, GAS2L3, GPRC5B, TLR2, PLEKHB1, TIMP3, GDF2, CD63, LAPTM5, SRD5A1, CRYBG2, LARP1B, TMEM176A, CXCL1, HOMER2, SAE1, RBP1, THBS2, FUNDC1, IFI27, CKB, BICC1, SC5D, CYTH4, HSPB1, NUDT6, NR1H4, TSPAN8, TNFSF12-TNFSF13, GSTM3, ELOVL2, TREM2, HSD17B6, EMP1, SPP1, MS4A7, PNPLA7, LCN2, ASNS, UAP1L1, TAGLN2, DCT, PDZRN3, ERO1B, BCL7C, LRIT1, CD14, TPM1, FOXQ1, VCAM1, COL4A1, COTL1, HES6, MMP2, CTSS, ABCC4, S100A8, ABCC3, AADAC, OSR1, LY6D, FLVCR2, CAP1, EDNRB, ARL5A, TTC39A, OLFML3, GSTA2, ROBO1, TGFBI, TMPRSS2, IGFBP2, TMSB10, COLEC10, CADPS2, CSTB, GPNMB, RBBP4, MMP12, KRT8, SUPT16H, CEBPE, ELOVL3, PRELID2, LUM, IL1RAP, MFSD2A, LBH, ESM1, CASP1, CAV1, UBD, SLC39A4, AXL, SULT1E1, NOX4, NIBAN2, CCDC80, ETNPPL, ABCB11, SLC17A2, HMGN2, NUDT18, COL6A3, C1QB, KCTD17, AK2, APCS, WDFY1, LYZ, HAL, CYGB, AMDHD1, RCAN2, NUPR1, CBR3, GSTA1, SYNPO, SAA1, DYNLT2B, RRAGD, TIMP2, GPX3, THRSP, LOXL1, SIRPA, DKK3, GPC1, NOCT, PLA2G12A, CD74, TMEM43, TUBA8, SERPINE2, DPT, SORT1, GIPC2, PYGB, OLIG1, MLKL, GDPD3, MFGE8, SDCBP2, NEDD9, SHISA5, CYP7A1, KYAT3, SULT2A1, APOC2, ETNK2, TSLIG1

Column: elife-96783-fig2-data1.xlsx-Table-Unnamed_3
Genes (124): SDS, RHBG, CCDC80, SCAMP5, FOXQ1, NTRK2, MTMR11, CTSA, GDF2, DDAH1, TGFBR2, SERPINH1, SAE1, CCL27, SULT1E1, IGFBP2, RBP1, GPRC5B, CADPS2, BDH2, AADAC, NAT8, MMP12, CYP7A1, COL6A3, EMP1, MID1, EDNRB, TMEM43, ETNK2, TSLIG1, GSTA1, HR, EPHX1, NUDT18, H4C11, ACTA2, ENPP6, CTNNBL1, CAP1, SYNPO, ABCB11, CTSC, LCN2, NDRG2, ARL5A, TCEA3, PLEKHB1, TMEM97, CD63, ANXA5, H4C8, NISCH, DPT, SERPINA6, LY6D, PLA2G4F, COL3A1, GDF15, ORM2, SORT1, SUPT16H, MPEG1, CLSTN3, LRIT1, GSTM3, TGM2, GPNMB, H4C1, GLDN, PSMB5, AK2, BCL7C, NR1H4, LYVE1, SRSF5, SLC17A2, DKK3, COLEC10, APRT, TUBA8, GPRASP3, WDFY1, TTC39A, RCAN2, GDPD3, LGALS1, RCAN1, CRYBG2, RARRES2, ASNS, RNF144A, FKBP11, ABCC4, GSTM2, HAL, ROBO1, CYP8B1, SPP1, PLK3, GSTA2, TUBB6, NUDT6, S100A11, RFX4, GAS2L3, GLS2, RBBP4, ETNPPL, GPX3, CSAD, CCDC3, UAP1L1, KCTD17, EEIG1, AMDHD1, TUFT1, ANXA2, OSR1, HMGN2, MMD2, SUCNR1, H2AC12, SAA2

Column: elife-96783-fig2-data1.xlsx-Table-Unnamed_4
Genes (44): SCARA5, ENPEP, A1BG, PRLR, CUX2, SBK1, CBR3, SCP2, MMD2, CFD, CHAC1, C8A, PLA2G4F, LRTM1, SDCBP2, GLS2, ACOT4, CCND1, ELOVL6, ZAP70, NOX4, TRIB3, ST3GAL6, SLC16A5, SULT2A1, GLUL, ALAS2, CIDEC, CIB3, SORT1, CYP17A1, OCIAD2, SERPINA7, FMO3, ARG1, SLC17A8, DCT, ALB, NTRK2, GSTP1, ASNS, MFSD2A, SERPINA6, ESR1

Column: elife-96783-fig2-data1.xlsx-Table-Unnamed_5
Genes (9): ESR1, DHCR7, GLUL, HAVCR2, AHCY, PRODH, GNMT, GPT2, PRODH2

Column: elife-96783-fig2-data1.xlsx-Table-Unnamed_6
Genes (13): ASL, NAGS, CPS1, ARG1, FLNB, SLC1A2, OAT, SLC25A15, ASS1, GLS2, OTC, GLS, GLUD1

Column: elife-96783-fig2-data2.docx-0-TF_Name
Genes (14): FOXA2, MEF2A, NR5A2, STAT4, STAT1, ARHGAP24, NR2C2, KLF4, FOXA1, TCF4, TCF3, MEF2C, GATA3, AR

Column: elife-96783-fig2-data3.docx-0-TF_Name
Genes (13): E2F6, USF2, E2F4, GATA1, ZFX, SP1, USF1, YY1, ZBTB33, ESR1, FOXO1, NKX2-5, THAP1
